Source: Rummagene, which extracts columns of genes from supplementary tables. Genes are given as human symbols even where the study used another organism, and not in the table's order.

Genes (12): CD40, CELSR2, F5, FEN1, HLA-DPB1, HOXD3, IL21R, IRF4, NECTIN2, SLC4A7, TBX5, ZPR1
Column: v1.xml-Table_3-Disease

Genes (28): ACADS, AHR, APOA5, CELSR2, CIMAP1A, CNPY2, FADS1, GDF5, GTF2H4, HMGCR, ICAM1, IL33R, KCNMA1, KIAA1755, LEPR, LIG3, LTBR, MCF2L, NELFE, OAS3, PMS1, SH2B3, SLC16A9, STAT6, TBX6, TOMM40, TRIM66, ZPR1
Column: v1.xml-Table_4-Quantitative_trait

Genes (6): BBC3, CAPN3, CXCL6, ETS1, GPAM, KDELR2
Column: v1.xml-Table_5-Trait_disease

Paper: PMC6002891
